Paper: PMC10722256
Source: Rummagene, which extracts columns of genes from supplementary tables. Genes are given as human symbols even where the study used another organism, and not in the table's order.

Column: Table_1.docx-0-Gene
Caption: used for data normalization. The sequences of the specific primers used are listed in **Supplementary Table 1**  Click here for additional data file
Genes (5): IL10, IL17A, IL6, MMP9, VEGFA
